Paper: PMC5192966
Gene lists read by software from the paper's tables and supplementary files (Rummagene). Names were converted to human gene symbols, whatever the organism studied; row order is not kept.

Column: PSP4-5-588-s011.xlsx-Landmark_Genes-Unnamed_1
Caption: Supporting Information  Click here for additional data file
Genes (974): AARS1 ABCB6 ABCC5 ABCF1 ABCF3 ABHD4 ABHD6 ABL1 ACAA1 ACAT2 ACBD3 ACD ACLY ACOT9 ADAM10 ADAT1 ADGRG1 ADH5 ADI1 ADO ADRB2 AGL AKAP8 AKAP8L AKR7A2 AKT1 ALAS1 ALDH7A1 ALDOA ALDOC AMDHD2 ANKRD10 ANO10 ANXA7 APBB2 APOE APP APPBP2 ARFIP2 ARHGAP1 ARHGEF12 ARHGEF2 ARID4B ARID5B ARL4C ARNT2 ARPP19 ASAH1 ASCC3 ATF1 ATF5 ATF6 ATG3 ATMIN ATP11B ATP1B1 ATP2C1 ATP6V0B ATP6V1D AURKA AURKB AXIN1 BACE2 BAD BAG3 BAMBI BAX BCL2 BCL7B BDH1 BECN1 BHLHE40 BID BIRC2 BIRC5 BLCAP BLMH BLTP2 BLVRA BMP4 BNIP3 BNIP3L BPHL BRCA1 BTK BUB1B BZW2 C2CD2 C2CD2L C2CD5 C5 CAB39 CALM3 CALU CAMSAP2 CANT1 CAPN1 CARMIL1 CASC3 CASK CASP10 CASP2 CASP3 CASP7 CAST CAT CBLB CBR1 CBR3 CCDC85B CCDC86 CCDC92 CCL2 CCNA1 CCNA2 CCNB1 CCNB2 CCND1 CCND3 CCNE2 CCNF CCNH CCP110 CD320 CD40 CD44 CD58 CDC20 CDC25A CDC25B CDC42 CDC45 CDCA4 CDH3 CDK1 CDK19 CDK2 CDK4 CDK5R1 CDK6 CDK7 CDKN1A CDKN1B CDKN2A CEBPA CEBPD CEBPZ CEMIP2 CENPE CEP57 CERK CETN3 CFLAR CGRRF1 CHAC1 CHEK1 CHEK2 CHERP CHIC2 CHMP4A CHMP6 CHN1 CIAO3 CIAPIN1 CIRBP CISD1 CLIC4 CLPX CLSTN1 CLTB CLTC CNDP2 CNOT4 CNPY3 COASY COG2 COG4 COG7 COL1A1 COL4A1 COPB2 COPS7A COQ8A CORO1A CPNE3 CPSF4 CREB1 CREG1 CRELD2 CRK CRKL CRTAP CRYZ CSK CSNK1A1 CSNK1E CSNK2A2 CSRP1 CTNNAL1 CTNND1 CTSD CTSL CTTN CXCL2 CXCR4 CYB561 CYCS CYTH1 DAG1 DAXX DCK DCTD DCUN1D4 DDB2 DDIT4 DDR1 DDX10 DDX42 DECR1 DENND2D DERA DFFA DFFB DHDDS DHRS7 DHX29 DIPK1A DLD DMAC2L DMTF1 DNAJA3 DNAJB1 DNAJB2 DNAJB6 DNAJC15 DNM1 DNM1L DNMT1 DNMT3A DNTTIP2 DPH2 DRAP1 DSG2 DUSP11 DUSP14 DUSP22 DUSP3 DUSP4 DUSP6 DYNLT3 DYRK3 E2F2 EAPP EBNA1BP2 EBP ECD ECH1 EDEM1 EDN1 EED EFCAB14 EGF EGFR EGR1 EIF4EBP1 EIF4G1 EIF5 ELAC2 ELAVL1 ELOVL6 ELP1 EML3 ENOPH1 ENOSF1 EPB41L2 EPHA3 EPHB2 EPN2 EPRS1 ERBB2 ERBB3 ERO1A ETFB ETS1 ETV1 EVL EXOSC4 EXT1 EZH2 FAH FAIM FAM20B FAS FASTKD5 FAT1 FBXL12 FBXO11 FBXO21 FBXO7 FCHO1 FDFT1 FEZ2 FGFR2 FGFR4 FHL2 FIS1 FKBP14 FKBP4 FOS FOSL1 FOXJ3 FOXO3 FOXO4 FPGS FRS2 FSD1 FUT1 FYN FZD1 FZD7 G3BP1 GAA GABPB1 GADD45A GADD45B GALE GAPDH GARRE1 GATA2 GATA3 GDPD5 GET1 GFOD1 GFPT1 GFUS GHR GLI2 GLOD4 GLRX GMNN GNA11 GNA15 GNAI1 GNAI2 GNAS GNB5 GNPDA1 GOLT1B GPATCH8 GPC1 GPER1 GRB10 GRB7 GRN GRWD1 GSTM2 GSTZ1 GTF2A2 GTF2E2 GTPBP8 H2AZ2 H2BC12 H2BC21 HACD3 HADH HAT1 HDAC2 HDAC6 HDGFL3 HEATR1 HEBP1 HERC6 HERPUD1 HES1 HIF1A HK1 HLA-DMA HLA-DRA HMG20B HMGA2 HMGCR HMGCS1 HMOX1 HOMER2 HOOK2 HOXA10 HOXA5 HPRT1 HS2ST1 HSD17B10 HSD17B11 HSPA1A HSPA4 HSPA8 HSPB1 HSPD1 HTATSF1 HTRA1 HYOU1 IARS2 ICAM1 ICAM3 ICMT ID2 IDE IER3 IFNAR1 IFRD2 IGF1R IGF2BP2 IGF2R IGFBP3 IGHMBP2 IKBKB IKBKE IKZF1 IL13RA1 IL1B IL4R ILK INPP1 INPP4B INSIG1 INTS3 IPO13 IQGAP1 ISOC1 ITFG1 ITGAE ITGB1BP1 ITGB5 JADE2 JMJD6 JUN KAT6A KAT6B KCNK1 KCTD5 KDELR2 KDM3A KDM5A KDM5B KEAP1 KHDC4 KIAA0753 KIF14 KIF20A KIF2C KIF5C KIFBP KIT KLHDC2 KLHL21 KLHL9 KTN1 LAGE3 LAMA3 LAP3 LBR LGALS8 LGMN LIG1 LIPA LOXL1 LPAR2 LPGAT1 LRP10 LRPAP1 LRRC41 LSM5 LSM6 LSR LYN LYPLA1 LYRM1 MACF1 MALT1 MAMLD1 MAN2B1 MAP2K5 MAP3K4 MAP4K4 MAP7 MAPK13 MAPK1IP1L MAPK9 MAPKAPK2 MAPKAPK3 MAPKAPK5 MAST2 MAT2A MBNL1 MBNL2 MBOAT7 MBTPS1 MCM3 MCOLN1 MCUR1 ME2 MEF2C MELK MEST METRN MICALL1 MIF MINDY1 MKNK1 MLEC MLLT11 MMP1 MMP2 MNAT1 MOK MPC2 MPZL1 MRPL12 MRPL19 MRPS16 MRPS2 MSH6 MSRA MTA1 MTERF3 MTF2 MTFR1 MTHFD2 MUC1 MVP MYBL2 MYC MYCBP MYCBP2 MYL9 MYLK MYO10 NCAPD2 NCK1 NCK2 NCOA3 NENF NET1 NFATC3 NFATC4 NFE2L2 NFIL3 NFKB2 NFKBIA NFKBIB NFKBIE NGRN NIPSNAP1 NISCH NIT1 NMT1 NNT NOL3 NOLC1 NOS3 NOSIP NOTCH1 NPC1 NPDC1 NPEPL1 NPRL2 NR1H2 NR2F6 NR3C1 NRAS NRIP1 NSDHL NT5DC2 NUCB2 NUDCD3 NUDT9 NUP133 NUP62 NUP85 NUP88 NUP93 NUSAP1 NVL ORC1 OXA1L OXCT1 OXSR1 P4HA2 P4HTM PACSIN3 PAF1 PAFAH1B1 PAFAH1B3 PAICS PAK1 PAK4 PAK6 PAN2 PARP1 PARP2 PAX8 PCBD1 PCCB PCK2 PCM1 PCMT1 PCNA PDGFA PDHX PDIA5 PDLIM1 PDS5A PECR PEX11A PFKL PGAM1 PGM1 PGRMC1 PHGDH PHKA1 PHKB PHKG2 PIGB PIH1D1 PIK3C2B PIK3C3 PIK3CA PIK3R3 PIK3R4 PIN1 PIP4K2B PKIG PLA2G15 PLA2G4A PLCB3 PLEKHJ1 PLEKHM1 PLK1 PLOD3 PLP2 PLS1 PLSCR1 PLSCR3 PMAIP1 PMM2 PNKP PNP POLB POLD4 POLE2 POLG2 POLR1C POLR2I POLR2K POP4 PPARD PPARG PPIC PPIE PPOX PPP1R13B PPP2R3C PPP2R5A PPP2R5E PRAF2 PRCP PRKACA PRKAG2 PRKCD PRKCH PRKCQ PRKX PROS1 PRPF4 PRR15L PRR7 PRSS23 PRUNE1 PSIP1 PSMB10 PSMB8 PSMD10 PSMD2 PSMD4 PSMD9 PSME1 PSME2 PSMF1 PSMG1 PSRC1 PTGS2 PTK2 PTK2B PTPN1 PTPN12 PTPN6 PTPRC PTPRF PTPRK PUF60 PWP1 PXMP2 PXN PYCR1 PYGL RAB11FIP2 RAB21 RAB27A RAB31 RAB4A RAC2 RAD51C RAD9A RAE1 RAI14 RALA RALB RALGDS RAP1GAP RASA1 RB1 RBKS RBM15B RBM34 RBM6 REEP5 RELB RFC2 RFC5 RFNG RFX5 RGS2 RHEB RHOA RNF167 RNH1 RNMT RNPS1 RPA1 RPA2 RPA3 RPIA RPL39L RPN1 RPP38 RPS5 RPS6 RPS6KA1 RRAGA RRP12 RRP1B RRP8 RRS1 RSU1 RTN2 RUVBL1 RXYLT1 S100A13 S100A4 SACM1L SATB1 SCAND1 SCARB1 SCCPDH SCP2 SCRN1 SCYL3 SDHB SENP6 SERPINE1 SESN1 SFN SGCB SH3BP5 SHB SHC1 SIRT3 SKIC2 SKIC8 SKP1 SLC11A2 SLC1A4 SLC25A13 SLC25A14 SLC25A4 SLC25A46 SLC27A3 SLC2A6 SLC35A1 SLC35A3 SLC35B1 SLC35F2 SLC37A4 SLC5A6 SLC75A1 SMAD3 SMARCA4 SMARCC1 SMARCD2 SMC1A SMC3 SMC4 SMNDC1 SNAP25 SNCA SNX11 SNX13 SNX6 SNX7 SOCS2 SORBS3 SOX2 SOX4 SPAG4 SPAG7 SPDEF SPEN SPP1 SPR SPRED2 SPTAN1 SPTLC2 SQOR SQSTM1 SRC SSBP2 ST3GAL5 ST6GALNAC2 ST7 STAMBP STAP2 STAT1 STAT3 STAT5B STIMATE STK10 STK25 STMN1 STUB1 STX1A STX4 STXBP1 STXBP2 SUPV3L1 SUV39H1 SUZ12 SYK SYNE2 SYNGR3 SYPL1 TARBP1 TATDN2 TBC1D31 TBC1D9B TBP TBPL1 TBX2 TBXA2R TCEA2 TCEAL4 TCERG1 TCFL5 TCTA TCTN1 TENT4A TERF2IP TERT TES TESK1 TEX10 TFAP2A TFDP1 TGFB3 TGFBR2 THAP11 TIAM1 TICAM1 TIMELESS TIMM17B TIMM22 TIMM9 TIMP2 TIPARP TJP1 TLCD3A TLE1 TLK2 TLR4 TM9SF2 TM9SF3 TMCO1 TMED10 TMEM109 TMEM50A TMEM97 TNFRSF21 TNIP1 TOMM34 TOMM70 TOP2A TOPBP1 TOR1A TP53 TP53BP1 TP53BP2 TPD52L2 TPM1 TRAK2 TRAM2 TRAP1 TRAPPC3 TRAPPC6A TRIB1 TRIB3 TRIM13 TRIM2 TSC22D3 TSEN2 TSKU TSPAN3 TSPAN4 TSPAN6 TUBB6 TWF2 TXLNA TXNDC9 TXNL4B TXNRD1 UBE2A UBE2C UBE2J1 UBE2L6 UBE3B UBE3C UBQLN2 UBR7 UFM1 UGDH USP1 USP14 USP22 USP6NL USP7 UTP14A VAPB VAT1 VAV3 VDAC1 VGLL4 VPS28 VPS72 WASF3 WASHC4 WASHC5 WDR7 WDTC1 WFS1 WIPF2 XBP1 XPNPEP1 XPO7 YKT6 YME1L1 YTHDF1 ZBTB35 ZDHHC6 ZFP36 ZMIZ1 ZMYM2 ZNF274 ZNF318 ZNF395 ZNF451 ZNF586 ZNF589 ZW10

Column: PSP4-5-588-s001.docx-4-Total_compounds_number_2
Caption: Supporting Information  Click here for additional data file
Genes (50): ALDOA APP ARHGEF12 ASAH1 ATF1 BRCA1 BTK CBLB CCND1 CEBPA CSNK1A1 DFFA DFFB EDN1 EED EGF EIF4G1 ETV1 FOXO3 GLI2 HIF1A HLA-DMA HSPB1 HSPD1 IL1B MAT2A MYL9 NFATC4 NFKBIB NOS3 PIK3C3 PIK3CA PLA2G4A PRKX PSMD4 PSME1 PTGS2 PTK2B RALA RHEB RHOA RPS6 SERPINE1 SOX2 SQSTM1 SUZ12 TBP TERT TGFB3 TICAM1
